Paper: PMC11025384
Gene lists read by software from the paper's tables and supplementary files (Rummagene). Names were converted to human gene symbols, whatever the organism studied; row order is not kept.

Column: jkad219.nxml-Table_4-Gene_namea
Genes (8): RAD9A, TTK, MAD2L2, UBE2N, RAD18, PPP4R3B, SETD2, CHEK1

Column: jkad219.nxml-Table_5-Humanb
Genes (15): PLD2, PFAS, PTEN, RNF20, CHEK1, NTHL1, CSNK2A1, MTHFR, SDHC, SETD2, CHI3L1, TRPV3, RAD18, IDH1, SLC7A5
